Paper: PMC8697421
Gene lists read by software from the paper's tables and supplementary files (Rummagene). Names were converted to human gene symbols, whatever the organism studied; row order is not kept.

Column: v1.xml-Table_1-Mutated_human_gene
Genes (9): IL18BP NLRP1 DBR1 CD28 CCR5 FUT2 IFIH1 TNFRSF4 NOS2
